Gene lists read by software from the paper's tables and supplementary files (Rummagene). Names were converted to human gene symbols, whatever the organism studied; row order is not kept.

Genes (46): ALCAM, APOB, AREG, ARF4, ARPC4, ATF3, ATP6AP2, AZGP1, BTG2, C4B, CHI3L1, DPP4, EXOSC3, GCA, GLB1, GPC4, GPLD1, HBA2, HBB, HLA-DRB5, IL6, ITLN1, KLF4, KLF6, KRT19, LBP, LYZ, MMP9, MYC, NPR3, NSA2, OGN, PDIA3, PRCP, RAP1B, SIK1, SLC2A3, SLPI, SOCS3, SUCNR1, TUBB1, TUBB4A, TXN, UCHL1, WT1, ZFP36
Column: fimmu-16-1587522.nxml-Table_1-Gene

Paper: PMC12597927
